Paper: PMC7722315
Source: Rummagene, which extracts columns of genes from supplementary tables. Genes are given as human symbols even where the study used another organism, and not in the table's order.

Column: 13073_2020_812_MOESM3_ESM.xlsx-K562-Unnamed_5
Caption: are not depicted in the figure and are denoted with NA in Additional file **3**  Additional file 3: Table S1. Genomic and statistical information of the highly expressed circRNAs in K562 and HepG2. First six columns provide circRNA_ID, genomic positions of circRNAs, and information of circRNAs found in circBase. BSJ_reads and linear_reads give the number of reads supporting the circRNA and its corresponding linear transcript based on the CIRI2 pipeline. BSJ_reads_CIRCexplorer holds the number of reads supporting the circRNA by the CIRCexplorer pipeline. Exonic_length and N_exons hold the exonic length of the circRNA and the number of exons comprising the circRNA. N_RBPs give the number of RBPs with binding sites in the exonic part of the circRNA. RBP_overlap_bp is the number of bp overlapped by RBP binding sites (merged) in the exonic part of the circRNA. RBP_coverage is the fraction of the circRNA (exonic part) covered by RBP binding sites (RBP_overlap_bp/exonic_length*100). N_non_circ_exon_host_gene indicates the number of non-circularizing exons in the host gene. The mean RBP-coverage of non-circularizing exons in the host gene is provided in the column mean_RBP_coverage_non_circ_exons and was added a pseudo count of 1 to calculate the ratio between circRNA RBP-coverage and RBP-coverage of non-circ-exons in the host gene. This ratio is provided in Ratio_RBP_coverage_circRNA_non_circ_exons ((RBP_coverage+ 1)/(mean_RBP_coverage_non_circ_exons+ 1))
Genes (123): CEP192 NDUFA10 EPHB4 CORO1C ASPH PPP1R12C CEP85 MAP3K4 PUM1 AAGAB SMARCA5 KDM1A DEK CDYL NRIP1 RBM23 CAMSAP1 VAMP3 ATP5F1C SDF4 SCLT1 PHC3 TNPO3 RARS1 PRKCB ZMYM4 SFMBT2 DNA2 GALK2 UBXN7 CTBP1 UBE3A CRKL QRICH2 MAN1A2 PHKB PAFAH1B2 DNAH14 GSE1 MATR3 ARHGAP12 SLTM ZFAND6 ASXL1 TMED2 PIP5K1C FAT1 DNAJC6 ESYT2 RNF138 ECPAS NBAS FARSA NUDC DDX21 MIB1 FKBP8 MGA NFATC3 LRP6 LMBR1 SAFB2 AFF1 DHX34 PCMTD1 RANBP9 ANXA7 ZBTB44 ATXN7 FBXW7 RBM33 PTPRA CCNB1 GCN1 URI1 ZFPM2 KMT2C REV1 GALNT7 PTP4A2 MAPK1 CRCP USP25 ZKSCAN1 EZH2 CCDC66 VRK1 TBC1D14 FAM120A ANKRD12 KIF2C METTL3 BACH1 COCH XPO1 ABHD2 VAPA PICALM PTTG1IP SPECC1 UBAP2 VAPB TBCD ATXN2 HIPK3 SETD3 RREB1 RHOBTB3 UIMC1 COA1 FAM13B FANCL UXS1 ZMYND8 ZCCHC7 RTN4 TMEM181 BANP GON4L RSRC1 NUP54 KLHL8 FOXK2

Column: 13073_2020_812_MOESM3_ESM.xlsx-HepG2-gene
Genes (135): FOXK2 ECPAS TUBGCP3 SETD3 MGA ATXN10 ZNF638 AFF1 VRK1 TBC1D14 UBE3A ZFY RANBP9 TNPO3 ARHGAP5 BACH1 MAN1A2 PHKB ZCCHC2 TMEFF1 ZMYM4 KIF20B EPHB4 LIFR MATR3 ANKRD13C TRIM24 FAM169A ASXL1 NUP54 GLS RBM33 UBAP2 GDI2 PNN DDX21 XPO1 USP3 NFATC3 RERE SOX5 YPEL2 VAPA MIB1 MKLN1 METTL3 LRP6 ASPH CLASP1 NRIP1 FNDC3B GPBP1 SEC31A PMS1 CHD1L LRCH3 ZBTB46 SMAD2 ATP5F1C VAPB CPSF6 N4BP2L2 KLHL8 ZBTB44 RREB1 RHOBTB3 ETFA ANKRD12 CREBBP PHIP SLF2 FBXW7 ZKSCAN1 IARS1 RARS1 RSRC1 PAPSS1 SHOC2 PHC3 GCN1 CSNK1G3 CDK13 UBQLN1 TNFRSF21 NR3C1 SCMH1 DNAJC3 HNRNPC HIPK3 SCAF8 GSE1 NDUFA10 ORC4 PSD3 LARP1B CDC14B ZNF148 BARD1 TMEM181 ZRANB1 MIA2 PTBP3 UXS1 RTN4 SLC22A3 RBM39 NSD2 HIPK2 FAT1 PTTG1IP CEP192 CCNB1 ACVR2A SRBD1 FBXW4 UIMC1 KIAA1958 FAM120A PCMTD1 NAB1 SMARCA5 RNF13 GPC3 MAN2A1 ARHGAP12 ZFAND6 CHD6 RAPGEF5 CDYL MAP3K4 UGP2 SLTM RELL1 SMO CRKL

Column: 13073_2020_812_MOESM11_ESM.xlsx-K562-Unnamed_6
Caption: the genomic positions of RBP targets in the top 1% circRNA loci (Additional file **11**)  Additional file 11: Table S6. Genomic overlap of circRNAs and RBP binding sites in HepG2 and K562
Genes (117): RBM33 EPHB4 RHOBTB3 RANBP9 VAPB AAGAB CRCP NDUFA10 DNAH14 KMT2C VRK1 RSRC1 PTP4A2 ZFAND6 SMARCA5 MAP3K4 NRIP1 BANP UBAP2 ZKSCAN1 RNF138 GSE1 KLHL8 ATP5F1C CTBP1 PAFAH1B2 ATXN2 CEP192 ANXA7 LMBR1 ANKRD12 CORO1C GALK2 USP25 ZCCHC7 FARSA ZBTB44 RREB1 DDX21 ASXL1 MAPK1 ZMYND8 UBXN7 ZFPM2 KDM1A DNAJC6 MAN1A2 CEP85 UBE3A METTL3 DNA2 TBCD COCH FKBP8 UIMC1 SFMBT2 ESYT2 PPP1R12C TMEM181 PHC3 RBM23 PTPRA FOXK2 ABHD2 KIF2C VAMP3 TBC1D14 HIPK3 UXS1 GON4L ARHGAP12 RARS1 ATXN7 VAPA CRKL FAM120A PICALM NUP54 ECPAS PHKB SETD3 TMED2 PRKCB TNPO3 XPO1 FANCL NBAS RTN4 MATR3 GALNT7 PCMTD1 NUDC SDF4 PTTG1IP ASPH CCNB1 COA1 REV1 DEK MGA EZH2 PUM1 SPECC1 GCN1 FAM13B PIP5K1C SLTM MIB1 SAFB2 AFF1 URI1 BACH1 CDYL NFATC3 ZMYM4 CAMSAP1 FBXW7

Column: 13073_2020_812_MOESM11_ESM.xlsx-K562-Unnamed_10
Caption: the genomic positions of RBP targets in the top 1% circRNA loci (Additional file **11**)  Additional file 11: Table S6. Genomic overlap of circRNAs and RBP binding sites in HepG2 and K562
Genes (82): PTBP1 DDX55 QKI ZRANB2 FAM120A U2AF2 PUM2 XRN2 PHF6 GTF2F1 RPS3 SF3B4 ZNF622 EFTUD2 LSM11 YBX3 SRSF7 IGF2BP1 FUS RBM15 HNRNPM ILF3 MTPAP PRPF8 ZC3H8 SLTM ZC3H11A HNRNPC UTP18 EWSR1 SAFB2 MATR3 RBFOX2 ABCF1 GRWD1 KHDRBS1 UCHL5 EIF4G2 AGGF1 CPSF6 PCBP1 GEMIN5 NOLC1 BUD13 NONO YWHAG FXR1 AKAP8L TIA1 SMNDC1 HNRNPUL1 AQR NIPBL PABPC4 U2AF1 IGF2BP2 GPKOW SND1 DDX3X RBM22 FMR1 FXR2 SSB AATF PUM1 XRCC6 DDX24 DDX51 KHSRP TARDBP UTP3 DROSHA ZNF800 TRA2A HNRNPA1 EXOSC5 METAP2 SAFB HNRNPL SRSF1 CSTF2T LIN28B

Column: 13073_2020_812_MOESM11_ESM.xlsx-HepG2-gene_name
Caption: the genomic positions of RBP targets in the top 1% circRNA loci (Additional file **11**)  Additional file 11: Table S6. Genomic overlap of circRNAs and RBP binding sites in HepG2 and K562
Genes (129): GCN1 CREBBP TMEM181 UBQLN1 NRIP1 FAT1 CDC14B FAM120A EPHB4 ZMYM4 NR3C1 ZFY ANKRD13C ZKSCAN1 RANBP9 GPC3 PHIP ASPH RNF13 SLTM KIF20B RTN4 LARP1B SETD3 SMO PCMTD1 ARHGAP5 RAPGEF5 RREB1 NAB1 FBXW7 PMS1 CHD6 KLHL8 VAPB UBAP2 MKLN1 ATP5F1C SOX5 YPEL2 PTTG1IP CHD1L TNPO3 MAN1A2 USP3 N4BP2L2 ZCCHC2 GLS ZNF148 ORC4 RSRC1 ATXN10 MGA PTBP3 RBM33 BARD1 XPO1 AFF1 MAN2A1 PHKB GPBP1 TUBGCP3 CDK13 UIMC1 SCAF8 DNAJC3 HIPK2 CDYL TNFRSF21 ZBTB44 RBM39 PHC3 ETFA HIPK3 NSD2 GDI2 SRBD1 SEC31A BACH1 CEP192 MAP3K4 SMAD2 FAM169A LRP6 CPSF6 NDUFA10 FOXK2 SCMH1 SLF2 PNN MIA2 VAPA ASXL1 UXS1 DDX21 ZFAND6 LRCH3 MATR3 ZBTB46 PAPSS1 ANKRD12 CSNK1G3 TRIM24 NUP54 VRK1 ARHGAP12 SMARCA5 LIFR CLASP1 RARS1 CRKL IARS1 TBC1D14 ECPAS MIB1 RERE HNRNPC UGP2 FNDC3B UBE3A PSD3 FBXW4 ZRANB1 RHOBTB3 ZNF638 NFATC3 KIAA1958 METTL3 SLC22A3

Column: 13073_2020_812_MOESM11_ESM.xlsx-HepG2-RBP_name
Caption: the genomic positions of RBP targets in the top 1% circRNA loci (Additional file **11**)  Additional file 11: Table S6. Genomic overlap of circRNAs and RBP binding sites in HepG2 and K562
Genes (71): XPO5 RBM15 PTBP1 SF3A3 U2AF2 GTF2F1 EIF3H BUD13 PPIG FUBP3 IGF2BP3 NOL12 FXR2 DKC1 SDAD1 DDX3X LARP7 SUB1 FASTKD2 EIF3D BCLAF1 G3BP1 DDX52 NIP7 RBM5 PCBP2 NCBP2 PABPN1 LSM11 HNRNPK U2AF1 HNRNPM DDX59 ZNF800 DGCR8 SUGP2 XRCC6 YBX3 QKI KHSRP RBFOX2 UCHL5 EFTUD2 RPS3 AQR PRPF4 CDC40 TRA2A PRPF8 SFPQ GRWD1 SRSF1 TIAL1 LIN28B IGF2BP1 ILF3 FTO WDR43 SRSF9 RBM22 NOLC1 NKRF HLTF CSTF2 TIA1 SND1 MATR3 HNRNPC TAF15 HNRNPL SF3B4

Column: 13073_2020_812_MOESM13_ESM.xlsx-K562_BP-RBPs_in_term_positive_names
Caption: 3′-UTR (3.4 fold) compared to the rest of the RBPs in K562 (Additional file **13**)  Additional file 13: Table S8. GO enrichment analysis of RBPs that bind relatively more to BSJ circ-exons than non-circ-exons
Genes (7): NOLC1 RBM15 U2AF2 YBX3 SND1 PUM1 GRWD1

Column: 13073_2020_812_MOESM13_ESM.xlsx-HepG2_BP-RBPs_in_term_positive_names
Genes (6): GRWD1 RBM15 UCHL5 TRA2A BCLAF1 IGF2BP3

Column: 13073_2020_812_MOESM13_ESM.xlsx-HepG2_MF-RBPs_in_term_positive_names
Genes (5): UCHL5 GRWD1 RBM15 IGF2BP3 ZNF800
